Source: Rummagene, which extracts columns of genes from supplementary tables. Genes are given as human symbols even where the study used another organism, and not in the table's order.

Genes (6): NDUFB6, C5, C2, C4A, C3, C6
Column: pgph.0002923.s005.docx-0-S_N

Paper: PMC10901300
